Paper: PMC3180177
Gene lists read by software from the paper's tables and supplementary files (Rummagene). Names were converted to human gene symbols, whatever the organism studied; row order is not kept.

Column: AD2011-213092.nxml--Gene_symbol
Caption: in MG thymuses compared to controls, although the differences were not statistically significant. In **Table 2**  Upregulated genes in follicular hyperplasia, thymitis, and involuted thymus versus normal thymus identified by TaqMan low-density arrays (LDAs)HyperplasiaCSF1IL-1βIL-6IL-10IL-12p35TNF-αIFN-γRANTESIL-7VEGF-AIL-8CXCR3MCP-1MIP-1αCD19CD86CD152HLA-DRαC3SMAD7ECE1
Genes (12): CD86, ECE1, CD19, CXCR3, CTLA4, SMAD7, C3, CCL2, CCL5, CSF1, IL1B, IL7
